Paper: PMC4738395
Source: Rummagene, which extracts columns of genes from supplementary tables. Genes are given as human symbols even where the study used another organism, and not in the table's order.

Column: JNC-136-717-s001.docx-0-Probe
Caption: Figure S1. Expression patterns of mRNAs encoding class II HDACs in control brains. Figure S2. Time course of changes in expression of class IIb HDAC (HDAC 6 and 10) mRNAs in the kainate and pilocarpine model. Figure S3. In situ hybridization for β‐actin (A) and neuron specific enolase (NSE, B) mRNAs in a controls (Cont) and 4 h, 6 h, 12 h, 24 h, and 14 days after intrahippocampal KA injection (right hemisphere). Scale bar in B = 2 mm. Table S1. Sequences of oligonucleotide probes. Table S2. Densities of hippocampal cell layers after local intrahippocampal injection of KA. Table S3. Density of hippocampal cell layers after pilocarpine‐induced status epilepticus  Click here for additional data file
Genes (6): ENO2, HDAC10, HDAC4, HDAC5, HDAC6, HDAC7
